Paper: PMC6391441
Source: Rummagene, which extracts columns of genes from supplementary tables. Genes are given as human symbols even where the study used another organism, and not in the table's order.

Column: 41598_2019_Article_39154.nxml--Gene; 41598_2019_Article_39154.nxml--Probe
Caption: study analyzed genes encoding antioxidant enzymes (CAT, APX, GPX), enzymes involved in proline biosynthesis (P**5**)  Sequences of TaqMan probes used in qPCRCATGPXAPXP5CSP5CRMAPK3MAPK6CJ705892
Genes (6): ALDH18A1, APEX1, MAPK3, CAT, MAPK6, PYCR1
